Paper: PMC10343566
Gene lists read by software from the paper's tables and supplementary files (Rummagene). Names were converted to human gene symbols, whatever the organism studied; row order is not kept.

Column: molecules-28-05248.pdf-8-Common_Name
Genes (29): LYN, EDNRB, AR, PARP1, AKR1C1, NQO1, RPS6KB1, HSPA1A, HSP90AA1, SELE, ESR1, CASP3, MPO, AKR1B1, ESR2, TEK, ALOX5, CASP7, PTK2, CASP9, NFKB1, ICAM1, CDK2, INSR, LRRK2, AKR1C3, XDH, EDNRA, CDK4
